Source: Rummagene, which extracts columns of genes from supplementary tables. Genes are given as human symbols even where the study used another organism, and not in the table's order.

Genes (11): CXCL12, CXCL9, CCL28, CXCL8, CCL20, CCL1, CCL5, CCL2, CX3CL1, XCL1, CCL17
Column: cancers-13-06132.nxml--Chemokine
Caption: cancer, esophageal cancer, lung cancer, and ovarian cancer, and correlates with better clinical outcomes (**Table 1**)  Expression of chemokines and their roles in the tumor microenvironmentCCR8CCR2CCR5breast cancer, pancreatic cancer, renal cancer, gliomaCCR4CCR6CCR10CXCR2CXCR3CXCR4CX3CR1breast cancer, hepatocellular carcinoma, lung cancer, melanomaXCR1

Genes (11): CCR6, CX3CR1, CXCR3, CCR10, CCR2, CCR5, CCR8, CXCR2, XCR1, CXCR4, CCR4
Column: cancers-13-06132.nxml--Receptor

Paper: PMC8656932
